Paper: PMC7155804
Source: Rummagene, which extracts columns of genes from supplementary tables. Genes are given as human symbols even where the study used another organism, and not in the table's order.

Column: AJA-22-169.nxml--Protein
Caption: **Supplementary Table 1**  Antibodies for immunohistochemistry and indirect immunofluorescenceMTORDDX4GATA4GFRA1PLZFKITKI67BrdU
Genes (6): DDX4 GATA4 GFRA1 KIT MTOR ZBTB16
